Paper: PMC5458155
Gene lists read by software from the paper's tables and supplementary files (Rummagene). Names were converted to human gene symbols, whatever the organism studied; row order is not kept.

Column: oncotarget-08-30621-s002.docx-11-Gene
Caption: each model, and the efficiency of lung metastasis in that format are summarized in **Supplementary Table 1**
Genes (44): ABCA1, ABLIM1, ADAM12, ADRB2, AGR2, ALDH1A3, ANK3, BIK, CA2, CCN2, CD24, CDH1, CDH11, CDH2, CDK14, CDKN2C, CDS1, COL1A1, COL3A1, COL5A1, COL6A1, COL6A3, CTSV, CXADR, CXCL16, CYP1B1, DCN, DEPP1, DLC1, DSG3, ELF3, EML1, EMP3, EPCAM, EPHA1, FAM169A, FBLN1, FBLN5, FBN1, FGF2, FGFR1, FGFR2, FGFR3, NREP

Column: oncotarget-08-30621-s002.docx-11-Gene_1
Caption: each model, and the efficiency of lung metastasis in that format are summarized in **Supplementary Table 1**
Genes (44): FN1, FST, FSTL1, FXYD3, GALNT10, GJB3, GPX3, HAS2, IFI30, IGFBP3, IL18, IL1R1, JUP, KLK10, KLK7, KRT15, KRT17, LAD1, LAMC2, LOX, LSR, LTBP1, LTBP2, LUM, MAP1B, MAP7, MBP, MME, MMP2, MPZL2, MTUS1, MYL9, NID2, NR2F1, NRP1, OCLN, OVOL2, PKP2, PLAT, PLPP3, PLS1, PLXNB1, PMP22, PPL

Column: oncotarget-08-30621-s002.docx-11-Gene_2
Caption: each model, and the efficiency of lung metastasis in that format are summarized in **Supplementary Table 1**
Genes (42): CDC50B, PRKCA, PRRG4, PRSS8, PTGER2, PTX3, RAPGEF5, RECK, RGS4, RHOD, S100P, SERPINB1, SERPINE1, SERPINE2, SLC22A4, SLC27A2, SLC7A5, SLPI, SMPDL3B, SORL1, SPINT1, SPOCK1, SRGN, ST6GALNAC2, SYK, SYNE1, SYT11, TAGLN, TFPI, TGM2, TMEM158, TNFAIP6, TPD52L1, TPM1, TSPAN1, TUBA1A, VCAN, VIM, WNT5A, ZEB1, ZHX2, ZNF165

Column: oncotarget-08-30621-s002.docx-12-Gene
Caption: each model, and the efficiency of lung metastasis in that format are summarized in **Supplementary Table 1**
Genes (10): CCR5, CXCL10, CXCL11, CXCL9, GZMA, HLA-DRA, IDO1, IFNG, PRF1, STAT1
